Gene lists read by software from the paper's tables and supplementary files (Rummagene). Names were converted to human gene symbols, whatever the organism studied; row order is not kept.

Genes (13): CD33, MME, FUT4, ANPEP, CD14, CD22, CD34, PTPRC, CD7, CD19, CD4, CD8A, CD5
Column: main.nxml--Test
Caption: The flowcytometry and cytogenetic evidence of the patient are as follows (Fig 1 and **Table 1**)  . FlowcytometryCD8CD5CD4CD3CD7CD10CD13CD14CD15CD19CD20CD22CD33CD34CD45HLA-DR./PE

Paper: PMC7296338
